Paper: PMC12550391
Source: Rummagene, which extracts columns of genes from supplementary tables. Genes are given as human symbols even where the study used another organism, and not in the table's order.

Column: IJMR-161-6-627-ST1.pdf-0-Unnamed_0; IJMR-161-6-627-ST1.pdf-1-Unnamed_0
Genes (29): CENPE, KIF11, KIF12, KIF13B, KIF14, KIF15, KIF17, KIF18A, KIF18B, KIF1A, KIF1C, KIF20A, KIF20B, KIF21A, KIF22, KIF23, KIF24, KIF25, KIF2A, KIF2C, KIF3A, KIF3B, KIF3C, KIF4A, KIF5A, KIF5B, KIFC1, KIFC2, KIFC3
